Paper: PMC11314475
Gene lists read by software from the paper's tables and supplementary files (Rummagene). Names were converted to human gene symbols, whatever the organism studied; row order is not kept.

Column: nutrients-16-02488.nxml-Table_6-Gene_name
Genes (5): EGFR FGF2 FGF4 MAPK1 MAPK3

Column: nutrients-16-02488.nxml-Table_6-Gene_Name
Genes (5): FGF10 FGF16 FGF6 FGF7 FGF8

Column: nutrients-16-02488.nxml-Table_6-Gene_Name_1
Genes (5): FGF1 FGF21 FGF23 MAPK8 MAPK9

Column: nutrients-16-02488.nxml-Table_6-Gene_Name_2
Genes (5): FGFR1 HGF MAPK14 STAT3 STAT5B
